Paper: PMC7982578
Source: Rummagene, which extracts columns of genes from supplementary tables. Genes are given as human symbols even where the study used another organism, and not in the table's order.

Column: fnins-15-646518.nxml--Seleno-proteins
Caption: of selenoproteins with four brain functions (closely associated with AD pathology). As shown in **Table 1**  Analysis of 25 selenoproteins in AD studiesGPX4SELENOPSELENOKSELENOTGPX1SELENOMSELENOSSELENOWSELENORDIO2SELENOFTXNRD1SELENOIDIO3SEPHS2SELENONTXNRD2SELENOOTXNRD3DIO1SELENOHGPX2SELENOVGPX3GPX6
Genes (25): DIO1 DIO2 DIO3 GPX1 GPX2 GPX3 GPX4 GPX6 MSRB1 SELENOF SELENOH SELENOI SELENOK SELENOM SELENON SELENOO SELENOP SELENOS SELENOT SELENOV SELENOW SEPHS2 TXNRD1 TXNRD2 TXNRD3
